Source: Rummagene, which extracts columns of genes from supplementary tables. Genes are given as human symbols even where the study used another organism, and not in the table's order.

Genes (21): ACSS2, AFG2B, ASAH2B, CASP9, CHAC1, CHMP1A, CISD2, DAB2, DACH1, DPEP1, FBXL20, MAP1LC3A, NAT8, NRBP1, PGAP3, RGS14, SLC6A13, SORT1, TFDP2, UNCX, ZNF391
Column: nihms-1503248.nxml--Gene
Caption: (PP_H4) > 0.8), suggesting that these genes are strong causal candidates for kidney disease (**Table 1**)  Colocalization of CKD GWAS leading SNPs with kidney compartment eQTLs. a, GWAS variant and eQTL variant are not the same one, but in the same LD (r2 > 0.8); b, The regulatory direction of risk allele of each SNP on its target gene. ↑, higher gene expression with risk allele; ↓, lower gene expression with risk allele; N/A, this gene or SNP was excluded by data pre-processingSORT1CASP9NRBP1TFDP2DAB2MANBAaCISD2UNCXASAH2BMAP3K11aSLC6A13DACH1CHAC1CHMP1ADPEP1PGAP3FBXL20ATXN7L2aALMS1PaNRBP1aNAT8RGS14SLC34A1aZNF391DPP3aSPATA5L1CHMP1AaACSS2MAP1LC3A

Paper: PMC6301011
